Gene lists read by software from the paper's tables and supplementary files (Rummagene). Names were converted to human gene symbols, whatever the organism studied; row order is not kept.

Genes (32): IGF2BP1, ALKBH3, FTO, YBX1, METTL14, METTL1, YTHDC2, TRMT61B, TRMT10C, LRPPRC, ALYREF, RBM15B, WDR4, YTHDF2, NSUN2, YTHDC1, RNMT, YTHDF1, ALKBH5, HNRNPA2B1, METTL16, ZC3H13, RBM15, WTAP, YTHDF3, FMR1, IGF2BP2, TRMT61A, ALKBH1, TRMT6, METTL3, IGF2BP3
Column: Table_1.xlsx-Table_S2-Unnamed_1
Caption: Cox regression analysis, and 54 DEGs with a prognostic effect were screened out ( **Supplementary Table 7**)  Prognostic analysis of 54 RNA modification regulator-related DEGs using a univariate Cox analysis  Click here for additional data file

Genes (5): WTAP, LRPPRC, YTHDC1, METTL14, GAPDH
Column: Table_1.xlsx-Table_S3-Table_S3_Sequences_of_the_primers_used_in_RT-qPCR

Genes (49): TAF12, NRDC, GMNN, HMGN2, PPIH, NASP, PSMA7, CMPK1, RAN, MRTO4, FAF1, EBNA1BP2, RNF220, TUBB, YRDC, C1orf174, DPH2, KIF2C, YARS1, RTCA, MRPL37, SNRNP40, AK2, SNRPC, ORC1, ZCCHC17, RPF1, YBX1, TARDBP, GNL2, UQCRHL, EIF3I, SRSF4, SNRPD3, PPP1R8, SF3A3, DAZAP1, MAGOH, UQCRH, ERI3, RAD54L, MED8, MAD2L2, ITGB3BP, PTP4A2, DNAJC8, CDC42, RANBP1, RCC1
Column: Table_1.xlsx-Table_S7-Supplementary_Table_7_Prognostic_analysis_of_54_RNA_modification_regulator-related_DEGs_using_a_univariate_Cox_analysis; Table_1.xlsx-Table_S7-Table_S7_Prognostic_analysis_of_54_RNA_modification_regulator-related_DEGs_using_a_univariate_Cox_analysis

Paper: PMC9289169
